Gene lists read by software from the paper's tables and supplementary files (Rummagene). Names were converted to human gene symbols, whatever the organism studied; row order is not kept.

Genes (6): XRCC4, XRCC5, PRKDC, FEN1, DCLRE1C, XRCC6
Column: 12935_2023_Article_2907.nxml--Gene_Symbol
Caption: As represented in the flowchart (Additional file **1**)  Identification of prognostic NHEJ genes using univariate Cox regressionDCLRE1CFEN1PRKDCXRCC4XRCC5XRCC6

Genes (13): LIG4, XRCC6, XRCC4, XRCC5, MRE11, FEN1, POLM, POLL, NHEJ1, PRKDC, RAD50, DCLRE1C, DNTT
Column: 12935_2023_2907_MOESM1_ESM.docx-0-Gene_Symbol
Caption: Additional information is provided in Additional file **1**  Additional file 1: Methods S1. Table S1. NHEJ gene set from MSigDB (http://www.gsea-msigdb.org). Table S2. Antibodies included in the study. Table S3. The primers and shRNA used in present study. Figure S1. Flow chart of data collection and analysis. Figure S2. Assessment of prognostic value of the NHEJ signature model in the TCGA and GEO cohort. Figure S3. Gene set enrichment analysis between the high- and low-risk subgroups in TCGA training cohort and the GEO validation cohort. Figure S4. Validation of XRCC6 upregulation in HCC samples and clinical associations

Paper: PMC10071660
